Paper: PMC6767775
Gene lists read by software from the paper's tables and supplementary files (Rummagene). Names were converted to human gene symbols, whatever the organism studied; row order is not kept.

Column: IJC-145-2792-s004.docx-0-Gene
Caption: levels, which were normalized to RPS18. The used primer sequences are listed in Table **2**  Supplementary Table 2: List of used primers for qRT‐PCR  Click here for additional data file
Genes (8): CDH2, LGR5, PROM1, RPS18, SNAI2, TWIST1, VIM, ZEB1
